Gene lists read by software from the paper's tables and supplementary files (Rummagene). Names were converted to human gene symbols, whatever the organism studied; row order is not kept.

Genes (5): CACNA1A, CACNA1G, LHX9, MYH11, UBQLN4
Column: Data_Sheet_1.xlsx-Supplementary_table_2-Unnamed_1
Caption: 1 and family history of NCCM (n = 5) or CHD (n = 1) (**Supplementary Table 1**)  Click here for additional data file

Paper: PMC7854697
